Paper: PMC7452503
Source: Rummagene, which extracts columns of genes from supplementary tables. Genes are given as human symbols even where the study used another organism, and not in the table's order.

Column: BCJ-477-3019-s5.xlsx-Supplemental_Table_4-Unnamed_3
Caption: degradation rates fell within a narrow range of 0.18–0.25 d−1 (half-lives of 3–5 days) (**Supplemental Table S4**)  Supplementary Table S4
Genes (77): FAU, RACK1, RPL10, RPL10A, RPL11, RPL12, RPL13, RPL13A, RPL14, RPL15, RPL17, RPL18, RPL18A, RPL19, RPL21, RPL22, RPL23, RPL23A, RPL24, RPL26, RPL27, RPL27A, RPL28, RPL29, RPL3, RPL30, RPL31, RPL32, RPL34, RPL35, RPL35A, RPL36, RPL36A, RPL37, RPL37A, RPL38, RPL39, RPL4, RPL41, RPL5, RPL6, RPL7, RPL7A, RPL8, RPL9, RPLP0, RPS10, RPS11, RPS12, RPS13, RPS14, RPS15, RPS15A, RPS16, RPS17, RPS18, RPS19, RPS2, RPS20, RPS21, RPS23, RPS24, RPS25, RPS26, RPS27, RPS27A, RPS28, RPS29, RPS3, RPS3A, RPS4X, RPS5, RPS6, RPS7, RPS8, RPS9, RPSA

Column: BCJ-477-3019-s5.xlsx-Supplemental_Table_4-Unnamed_8; BCJ-477-3019-s5.xlsx-Supplemental_Table_4-Unnamed_9
Caption: degradation rates fell within a narrow range of 0.18–0.25 d−1 (half-lives of 3–5 days) (**Supplemental Table S4**)  Supplementary Table S4
Genes (48): FAU, RACK1, RPL10, RPL10A, RPL14, RPL18, RPL18A, RPL21, RPL22, RPL23, RPL23A, RPL24, RPL26, RPL27, RPL27A, RPL28, RPL29, RPL32, RPL34, RPL35, RPL35A, RPL36, RPL36A, RPL37, RPL37A, RPL38, RPL39, RPL41, RPL7A, RPS13, RPS15, RPS16, RPS17, RPS18, RPS19, RPS20, RPS21, RPS23, RPS24, RPS25, RPS26, RPS27, RPS27A, RPS28, RPS29, RPS3A, RPS5, UBA52

Column: BCJ-477-3019-s3.xlsx-Supplemental_Table_2-Supplemental_Table_2_Proteomic_identification_of_Arabidopsis_thaliana_80S_cytosolic_r-proteins_and_comparison_to_other_published_data
Caption: of total fraction NSAF associated with r-proteins was calculated using the r-protein list in **Supplemental Table S2**  Supplementary Table S2
Genes (76): FAU, RACK1, RPL10, RPL10A, RPL11, RPL12, RPL13, RPL13A, RPL14, RPL15, RPL17, RPL18, RPL18A, RPL19, RPL21, RPL22, RPL23, RPL23A, RPL24, RPL26, RPL27, RPL27A, RPL28, RPL29, RPL3, RPL30, RPL31, RPL32, RPL34, RPL35, RPL35A, RPL36, RPL36A, RPL37, RPL37A, RPL38, RPL39, RPL4, RPL41, RPL5, RPL7, RPL7A, RPL8, RPL9, RPLP0, RPS10, RPS11, RPS12, RPS13, RPS14, RPS15, RPS15A, RPS16, RPS17, RPS18, RPS19, RPS2, RPS20, RPS21, RPS23, RPS24, RPS25, RPS26, RPS27, RPS27A, RPS28, RPS29, RPS3, RPS3A, RPS4X, RPS5, RPS6, RPS7, RPS8, RPS9, RPSA

Column: BCJ-477-3019.nxml--Family
Caption: r-protein isoforms were identified that have not been previously reported in Arabidopsis ribosome purifications (**Table 1**)  Newly identified and re-annotated Arabidopsis cytosolic ribosomal protein geneseL20eL24At2g44860eL36eL37bL12At5g40040uS19eS21eS31At2g47110
Genes (7): RPL18A, RPL24, RPL36, RPL37, RPS15, RPS21, RPS27A
